Paper: PMC10302540 (part 4 of 19)
Gene lists read by software from the paper's tables and supplementary files (Rummagene). Names were converted to human gene symbols, whatever the organism studied; row order is not kept.

Column: mmc2.xlsx-G1_Positive-Names_of_the_transcripts_with_Gi1_0_015
Caption: Table S2
Genes (1056): AARD, ABCA6, ABCA8, ABCA9, ABCC9, ABCD2, ABCG2, ABI3BP, ACKR1, ACSM5, ACSS3, ACTG2, ADA2, ADAM23, ADAM28, ADAM33, ADAMDEC1, ADAMTS1, ADAMTS16, ADAMTS8, ADAMTSL1, ADAMTSL3, ADCY2, ADCY5, ADCYAP1, ADD2, ADGRB3, ADGRD1, ADGRL2, ADGRL3, ADH1B, ADH1C, ADHFE1, ADORA3, ADRB2, ADTRP, AFF3, AGTR1, AK5, AKAP12, AKAP19, AKT3, ALDH1A2, ALPI, AMOTL1, AMPD1, AMPH, ANGPT1, ANGPTL1, ANK2, ANKRD35, ANKS1B, ANO5, ANPEP, AOC3, AOX1, AP3B2, APBB1, APBB1IP, APCDD1L, APLP1, APOD, AQP8, AR, ARHGAP15, ARHGAP20, ARHGEF25, ARHGEF6, ARMCX1, ASB2, ASPA, ASPG, ASXL3, ATCAY, ATP13A4, ATP1A2, ATP1B2, ATP6V0D2, ATP8B2, ATRNL1, B3GALT1, B3GALT5, B3GNT6, B3GNT7, B4GALNT2, BAALC, BACH2, BCHE, BEND4, BEND5, BEND6, BEST2, BEST4, BEX1, BEX4, BHMT2, BICC1, BLK, BMP3, BMP5, BMX, BNC2, BOC, BTK, BTLA, BTNL8, C11orf86, C14orf132, C16orf54, C16orf89, C1QA, C1QB, C1QC, C1QTNF7, C3, C3AR1, C7, CA1, CA2, CA4, CA7, CACNA1H, CACNA2D1, CADM1, CADM3, CALB2, CALD1, CAMK4, CAND2, CASQ2, CAV1, CAVIN2, CBFA2T3, CBLN2, CCBE1, CCDC152, CCDC69, CCDC80, CCL11, CCL13, CCL14, CCL18, CCL19, CCL21, CCL23, CCL8, CCN5, CCR2, CCR7, CD163, CD163L1, CD177, CD180, CD19, CD1C, CD200R1, CD209, CD22, CD27, CD28, CD33, CD36, CD37, CD38, CD3G, CD48, CD53, CD69, CD79A, CD79B, CD84, CD96, CDH19, CDH2, CDH23, CDK14, CDKN2B, CDO1, CEACAM7, CES1, CFD, CFH, CFP, CHAD, CHGA, CHGB, CHI3L2, CHL1, CHODL, CHP2, CHRDL1, CHRDL2, CHRNA3, CHST5, CIDEC, CILP, CLC, CLCA1, CLCA4, CLDN11, CLDN5, CLEC10A, CLEC12A, CLEC17A, CLEC3B, CLEC4G, CLEC9A, CLIC6, CLIP3, CLIP4, CLMP, CLU, CMKLR1, CNGA3, CNN1, CNR1, CNR2, CNRIP1, CNTFR, CNTN1, CNTN2, CNTN3, CNTN4, CNTNAP3, COL14A1, COL19A1, COL4A4, COLEC12, CORO2B, CP, CPA3, CPEB1, CPED1, CPM, CPNE8, CPXM2, CR1, CR2, CRABP1, CRLF1, CRTAC1, CRYAB, CSDC2, CSF1R, CSF2RB, CTNND2, CTSG, CTSW, CWH43, CX3CR1, CXCL12, CXCL13, CXCR5, CYBB, CYBRD1, CYP1B1, CYP26B1, CYRIA, CYS1, CYSLTR1, CYSLTR2, CYTH4, CYTL1, DAAM2, DACT3, DCANP1, DCHS2, DCLK1, DCN, DDR2, DEMA1, DES, DHRS9, DIRAS1, DLG2, DMRTA1, DNAAF9, DNAJB5, DNASE1L3, DNER, DOCK10, DOCK2, DPEP2, DPP10, DPP6, DPT, DPYD, DSCAML1, DSEL, DTNA, DUSP26, DYNC1I1, DZIP1, EBI3, ECM2, ECRG4, EDIL3, EDN3, EEF1A2, EFEMP1, EFNA5, ELAVL4, ELOVL4, EML1, ENOX1, ENPP2, ENPP6, ENTPD3, ENTREP1, ENTREP2, EPB41L3, EPHA3, EPHA4, EPHA7, EPHB6, ESR1, EVC, EVC2, EVI2A, EVI2B, EYA2, F13A1, FABP2, FABP4, FAM107A, FAM110B, FAM13C, FAM151A, FAM163A, FAM177B, FAM180A, FAM181B, FAM43B, FBLN1, FBLN2, FBLN5, FBXL7, FCER1A, FCER2, FCGBP, FCGR2B, FCGR2C, FCN1, FCRL1, FCRL2, FCRL3, FCRL5, FCRLA, FDCSP, FER1L6, FERMT2, FEZ1, FGF10, FGF2, FGF7, FGFBP2, FGFR2, FGL2, FHL1, FIGN, FILIP1, FLI1, FLNC, FLRT2, FLT3, FMN2, FMO2, FOLR2, FOXF2, FOXP2, FPR3, FRMD3, FST, FXYD1, FXYD6, FYB1, GABRB3, GALNT13, GALNT15, GALNT16, GALNT17, GAP43, GAPT, GAS1, GAS7, GASK1A, GBA3, GCNT2, GCNT4, GCSAML, GDF6, GDPD2, GFPT2, GFRA1, GFRA2, GFRA3, GGTA1, GHR, GIMAP1, GIMAP5, GIMAP6, GIMAP7, GIMAP8, GLI3, GLP2R, GNAL, GNAO1, GNG2, GNG7, GPC6, GPIHBP1, GPM6A, GPM6B, GPNMB, GPR15, GPR183, GPR34, GPR88, GPX3, GREM1, GREM2, GRIA3, GRIA4, GRIK3, GRIK5, GRIN2A, GSTA1, GSTM5, GUCA2A, GUCA2B, GUCY1A1, GYPC, GZMK, GZMM, HACD4, HAND2, HBA1, HBB, HDAC9, HDC, HEPACAM2, HHIP, HIF3A, HLA-DOA, HLA-DPA1, HLA-DQA1, HLA-DQA2, HOXD1, HPGD, HPGDS, HPSE2, HSD11B1, HSD17B2, HSD17B6, HSD3B2, HSPB6, HSPB7, HSPB8, HTR2B, HTR3A, HTR4, HTR7, IGF1, IGFBP6, IGSF10, IGSF11, IKZF1, IKZF3, IL10, IL10RA, IL6R, IL7R, INA, INSM1, INSYN1, IQSEC3, IRAG1, IRAG2, IRF4, ITGA8, ITGAL, ITGAM, ITGB3, ITIH5, ITK, ITLN1, ITM2A, JAM2, JAML, JCHAIN, JPH2, JPH4, KCNA3, KCND2, KCND3, KCNG1, KCNJ5, KCNK2, KCNK3, KCNMA1, KCNMB1, KCNN3, KCNQ5, KCNT2, KCTD12, KIF1A, KIF5A, KIF5C, KIRREL3, KIT, KL, KLHL4, KLHL6, KLRB1, L1CAM, LAMA1, LAMA2, LAMP5, LAX1, LCN10, LDB3, LGALS12, LGALS2, LGI4, LHFPL4, LIFR, LILRA2, LILRA4, LILRB1, LILRB5, LIMS2, LIPC, LMO3, LMOD1, LONRF2, LOXL4, LPAR1, LRCH2, LRFN5, LRRC4C, LRRC55, LRRK2, LRRN2, LRRN4CL, LTC4S, LUZP2, LVRN, LY86, LY9, LY96, LYNX1, LYVE1, MAB21L1, MAB21L2, MADCAM1, MAL, MAMDC2, MAN1C1, MAOB, MAP1B, MAP2, MAP4K1, MAP6, MAPK10, MAPK4, MAPT, MARCO, MASP1, MATK, MDGA1, MEDAG, MEI1, MEIS1, MEIS2, MEOX1, MEOX2, MEP1B, METTL24, MFAP4, MFAP5, MGP, MICU3, MITF, MMP28, MMRN1, MNDA, MOGAT2, MPDZ, MPEG1, MPPED2, MRC1, MRGPRF, MS4A1, MS4A12, MS4A2, MS4A4A, MS4A6A, MS4A7, MSRB3, MT1E, MT1H, MT1M, MTCL3, MUC2, MUC4, MUSTN1, MYH11, MYL9, MYLK, MYO5A, MYOCD, MYOM1, NAALADL1, NACAD, NAP1L2, NAP1L3, NAV3, NBEA, NCAM1, NCAM2, NCF1, NCKAP1L, NDN, NECAB1, NEFH, NEFL, NEFM, NEGR1, NELL2, NEXMIF, NEXN, NGFR, NHSL2, NIBAN1, NIBAN3, NKX2-3, NKX3-2, NLGN4X, NLRP2, NOVA1, NPAS3, NPR1, NPR3, NPTX1, NPY1R, NR1H4, NR3C1, NRG2, NRK, NRXN1, NSG2, NTN1, NTNG1, NTRK2, NTRK3, NUDT10, NUGGC, NXPE1, NXPE4, NXPH3, OGN, OLFM1, OLFML1, OMD, OSR1, P2RX1, P2RX7, P2RY1, P2RY10, P2RY12, P2RY13, P2RY14, P2RY8, PABPC5, PADI2, PALM, PAPPA2, PAX5, PCDH10, PCDH7, PCDH9, PCDHGA9, PCDHGB5, PCDHGB7, PCOLCE2, PCP4L1, PCSK1N, PCSK5, PDCD1LG2, PDE1A, PDE1B, PDE2A, PDE3A, PDE6A, PDE7B, PDGFRL, PDK4, PDLIM3, PDZD4, PDZRN4, PEG10, PEG3, PENK, PGM5, PGR, PHLDB2, PHYHD1, PI15, PI16, PIANP, PIEZO2, PIK3CG, PIK3R5, PIRT, PKHD1L1, PKIB, PKNOX2, PLA2G2A, PLA2G2D, PLA2G5, PLAAT5, PLAC8, PLAC9, PLCG2, PLCL2, PLCXD3, PLD4, PLEK, PLIN1, PLIN4, PLN, PLP1, PLPP7, PLXNA4, PLXNC1, PNCK, PNMA8A, PNMA8B, PNOC, PODN, POPDC1, POPDC2, POU2AF1, POU2F2, PPP1R12B, PPP1R16B, PPP1R1A, PPP1R3C, PPP2R2B, PRDM6, PRELP, PREX2, PRICKLE1, PRIMA1, PRKAA2, PRKAR2B, PRKCB, PRKG1, PRKG2, PRND, PRPH, PSD, PTCHD1, PTGDR, PTGDS, PTGER3, PTGFR, PTGIS, PTGS1, PTH1R, PTN, PTPRC, PTPRN, PTPRZ1, PTX3, PYGM, PYHIN1, RAB39B, RADIL, RASGRP2, RASGRP4, RASSF2, RASSF8, RBFOX3, RBM20, RBMS3, RBP5, RBPMS2, RCAN2, RCSD1, REEP2, RELN, REP15, RERG, RET, RGMA, RGS13, RGS18, RGS2, RGS9, RHEX, RIC3, RIMS4, RIPOR2, RNF112, RNF150, RNF152, RNF180, ROR1, ROR2, RSPO1, RSPO2, RSPO3, RTL5, RTN1, RUNX1T1, RXRG, RYR1, S100B, SALL2, SASH3, SCARA3, SCARA5, SCG2, SCG3, SCGB2A1, SCGN, SCIMP, SCN11A, SCN2B, SCN3A, SCN3B, SCN4B, SCN7A, SCN9A, SCNN1B, SCNN1G, SCUBE1, SCUBE2, SDK1, SECTM1, SELENOP, SELL, SELP, SEMA3D, SEMA3E, SEMA3G, SEMA6D, SERTAD4, SETBP1, SFMBT2, SFRP1, SFRP2, SFRP5, SGCA, SGCD, SGCE, SH2D7, SHE, SHISA3, SHISAL1, SI, SIGLEC1, SIGLEC10, SIGLEC11, SIGLEC5, SIGLEC6, SIGLEC7, SIGLEC8, SIRPB2, SLAMF1, SLAMF7, SLC16A7, SLC17A7, SLC22A17, SLC25A34, SLC26A2, SLC26A3, SLC37A2, SLC47A1, SLC4A10, SLC4A4, SLC51A, SLC6A19, SLC7A2, SLC8A3, SLC9A9, SLCO2A1, SLCO4C1, SLIT2, SLIT3, SLITRK4, SLITRK5, SMYD1, SNAP25, SNAP91, SNCA, SNCG, SNURF, SORCS1, SORCS2, SOX10, SPARCL1, SPART, SPEG, SPIB, SPOCK1, SPON1, SRPX, SSBP2, SSC5D, SSPN, SST, SSTR2, ST6GALNAC6, ST8SIA1, STAB1, STAB2, STAC, STAP1, STEAP4, STK32B, STMN2, STON1, STOX2, STUM, STX11, SUGCT, SULT4A1, SUSD5, SV2B, SVEP1, SYN2, SYNC, SYNE1, SYNGR1, SYNM, SYNPO2, SYPL2, TAC1, TACR1, TACR2, TAGAP, TAGLN, TAGLN3, TASL, TBX1, TCEAL2, TCEAL5, TCEAL7, TCF21, TCL1A, TEK, TENM1, TENM2, TENT5B, TESPA1, TEX11, TFEC, THBS4, THEMIS, THRB, THSD7A, TIAM1, TIFAB, TINCR, TLL1, TLR1, TLR10, TLR7, TLR8, TM6SF2, TMEM100, TMEM130, TMEM132C, TMEM156, TMEM200B, TMEM220, TMEM236, TMEM255A, TMEM273, TMEM35A, TMEM59L, TMEM72, TMTC1, TNFRSF13B, TNFRSF17, TNFSF8, TNS1, TNXB, TPH1, TPO, TPSAB1, TPSB2, TPSD1, TPSG1, TRAT1, TRIM9, TRPM6, TRPV3, TSHZ2, TSPAN11, TSPAN2, TSPYL5, TTLL7, TUB, TUSC3, TWIST2, UBE2QL1, UCHL1, UGT1A1, UGT1A8, UGT2A3, UGT2B15, UNC5C, USP2, UST, VAT1L, VEGFD, VGLL3, VIP, VIPR2, VIT, VNN2, VPREB3, VSIG2, VSIG4, VSTM4, WDFY4, WDR17, WNT9A, WSCD1, WSCD2, ZBTB16, ZDHHC15, ZEB1, ZEB2, ZFHX4, ZFPM2, ZG16, ZIK1, ZNF135, ZNF208, ZNF229, ZNF304, ZNF366, ZNF385B, ZNF385D, ZNF471, ZNF536, ZNF626, ZNF667, ZNF671, ZNF677, ZNF831, ZNF835

Column: mmc2.xlsx-G2_Negative-Names_of_the_transcripts_with_Gi2_-0_02
Caption: Table S2
Genes (238): ABCC9, ACAN, ACTC1, ADAM12, ADAMTS12, ADAMTS16, ADAMTS2, ADAMTS4, ADAMTS6, AEBP1, ANOS1, ANTXR1, APOC1, APOC2, AQP9, ARSI, ASPN, BGN, BICC1, C3, C5orf46, C6orf15, CCL18, CCN4, CDH11, CDH2, CDH3, CEMIP, CERCAM, CHI3L1, CHIT1, CHRDL2, CHSY3, CILP2, CLDN1, CLEC4E, CLEC5A, CNIH3, COL10A1, COL11A1, COL12A1, COL15A1, COL1A1, COL1A2, COL22A1, COL24A1, COL27A1, COL3A1, COL5A1, COL5A2, COL5A3, COL6A3, COL7A1, COL8A1, COL8A2, COMP, CORIN, CPXM1, CPZ, CRABP2, CRISPLD1, CSDC2, CSMD2, CST1, CST2, CST4, CTHRC1, CXCL10, CXCL11, CXCL5, CXCL8, CXCL9, CYP1B1, DCSTAMP, DIO2, DKK2, DOK5, ECEL1, EDNRA, EGFL6, EPYC, ESM1, EVA1A, EVC, FAM20A, FAP, FBN1, FCGR1A, FCGR3A, FGF14, FGF19, FIBIN, FJX1, FMO1, FN1, FNDC1, FOXQ1, FPR1, GAS1, GFPT2, GPR84, GREM1, GRP, GSDME, HAMP, HAPLN3, HCAR3, HECW1, HK3, HMCN1, HOPX, HSD11B1, HTRA3, IBSP, IGFL2, IL11, IL6, INHBA, INHBB, ISLR, ISM1, ITGA11, ITGAX, ITGBL1, KCND2, KCNE4, KCNJ15, KIAA1549L, KIF26B, KLK6, KLK7, KRT16, KRT17, KRT23, KRT6A, KRT6B, KRT80, LAMP5, LOX, LRRC15, LTBP2, LUM, LZTS1, MARCO, MATN3, MCEMP1, MDFI, MEDAG, MEOX2, MFAP2, MMP1, MMP11, MMP13, MMP2, MMP3, MMP7, MMP8, MMP9, MSR1, MXRA5, NALCN, NKD1, NNMT, NOTCH3, NOTUM, NOX4, NRK, NTM, OLFML2B, OLR1, OSM, P4HA3, PDGFRB, PDPN, PLPP4, PLXNA4, POSTN, PPBP, PPEF1, PRND, PRRX1, PTGIS, RAB31, RGS4, SALL4, SCARF2, SCUBE3, SELE, SERPINE1, SFRP2, SFRP4, SGIP1, SHISA2, SIX1, SIX4, SLC11A1, SLC13A3, SLC1A3, SLC4A11, SOX11, SPARC, SPHK1, SPOCD1, SPOCK1, SPON2, SPP1, SSC5D, ST6GALNAC5, STC1, STC2, STRA6, SULF1, SYNDIG1, TAFA5, TENM4, TGFB3, THBS2, THBS4, THY1, TM4SF19, TMEM52B, TNC, TNFAIP6, TNFSF4, TREM1, TREM2, TRPV4, TSHZ2, TWIST1, VCAN, VGLL3, WNT2, WNT7B, WT1, XIRP1, ZFHX4, ZNF365, ZNF469

Column: mmc2.xlsx-G2_Positive-Names_of_the_transcripts_with_Gi2_0_02
Caption: Table S2
Genes (222): ABCG2, ADGRG7, ADH1C, ADH6, ADTRP, AGR3, AHCYL2, AKAP19, AKR1B10, ALDH1L1, ALPI, AMN, ANO7, ANPEP, AQP8, ARL14, ASPG, ATOH1, ATP13A4, AXDND1, B3GALT1, B3GALT5, B3GNT6, B3GNT7, B4GALNT2, BARX2, BCAS1, BEST2, BEST4, BMP3, BMP5, BTNL3, BTNL8, C11orf86, C1QTNF12, C8G, CA1, CA12, CA2, CA4, CA7, CAPN9, CASP5, CCL28, CD177, CDHR2, CDHR5, CEACAM7, CES3, CHGA, CHP2, CHST5, CKB, CLCA1, CLCA4, CNTN3, COL4A6, COXFA4L3, CTSE, CWH43, CYP2C18, DEFB1, DHRS11, DHRS9, DMBT1, DNASE1L3, DUOX2, DUOXA2, EDN3, ENPP3, ENTPD8, ENTREP2, FABP1, FABP2, FAM151A, FAM177B, FAM3D, FCGBP, FER1L6, FFAR4, FRMD1, GALNT8, GBA3, GCNT3, GDPD2, GGT6, GP2, GPA33, GPR15, GPR15LG, GPT, GSTA1, GUCA2A, GUCA2B, HEPACAM2, HHLA2, HMGCS2, HSD11B2, HSD17B2, HSD3B2, HTR4, ISX, ITLN1, ITM2C, JCHAIN, KLF4, KLK1, KLK15, KRT20, L1TD1, LDHD, LGALS2, LGALS4, LGALS9B, LGALS9C, LRRC19, LRRC26, MB, MEP1A, MEP1B, MMP28, MOGAT2, MS4A12, MS4A8, MT1G, MT1H, MT1M, MUC12, MUC2, MUC4, MYO1A, MYPN, NAT2, NEU4, NEURL1, NHERF4, NR1H4, NR3C2, NXPE1, NXPE2, NXPE4, OLFM4, OTC, PADI2, PCK1, PDE6A, PHGR1, PIGR, PKIB, PLA2G10, PLAAT2, PLAC8, PNLIPRP2, PPP1R14D, PROM2, PTGDR2, REG4, REP15, RETNLB, RPL10L, SCARA5, SCGB2A1, SCGN, SCIN, SCNN1B, SELENBP1, SGK2, SH2D6, SH2D7, SI, SLC13A2, SLC16A9, SLC17A4, SLC23A1, SLC25A34, SLC26A2, SLC26A3, SLC28A2, SLC39A5, SLC3A1, SLC4A10, SLC4A4, SLC51A, SLC51B, SLC6A19, SLC9A2, SLC9A3, SLITRK6, SPDEF, SPIB, SPINK4, ST6GALNAC1, SULT1A2, SULT1B1, TBX10, TEX11, TINAG, TMEM171, TMEM236, TMEM253, TMEM37, TMEM61, TMEM72, TMEM82, TPSG1, TRHDE, TRIM40, TRPM6, TSPAN1, TUBAL3, UGT1A1, UGT1A10, UGT1A8, UGT1A9, UGT2A3, UGT2B15, USP2, VIPR1, VSIG2, XDH, ZBTB7C, ZG16

Column: mmc2.xlsx-G3_Negative-Names_of_the_transcripts_with_Gi3_-0_02
Caption: Table S2
Genes (258): A1CF, ABAT, ABCB1, ABCC2, ACE2, ACSL6, ADAM32, AGXT, AIFM3, AKNAD1, ALKAL1, AMT, AOAH, APCDD1, AQP8, AS3MT, ASCL2, ATP1A2, AXIN2, BEX2, BRSK2, C6orf15, CAB39L, CACNG4, CALCA, CAMKV, CAPN13, CAPN6, CASQ2, CBLN1, CDHR1, CEL, CELF3, CES1, CFTR, CHN2, CHP2, CIMAP3, CKMT2, CLGN, CLSTN2, COL2A1, COL9A1, COL9A3, CPA6, CPLX2, CRIPTO, CRIPTO3, CTNNA2, CTTNBP2, CXCL14, CYP2B6, CYP2W1, CYP4F2, DACH1, DDC, DES, DLX3, DMD, DPEP1, DPP10, DRD2, DUSP15, ELAVL2, ELF5, ENPP3, EPDR1, EREG, ERP27, ESRRG, ETNK2, EYA1, F10, F7, FABP1, FADS6, FGF19, FOLR1, FREM1, FREM2, FRMD1, GAS2, GDF10, GGT7, GLRA2, GNG4, GPR143, GPR15LG, GRM8, GRPR, GSPT2, GUCA2A, GYG2, HCAR1, HMGCS2, HOGA1, HOXD10, HSPB3, HSPB6, HUNK, IGSF22, IHH, ISM2, ISX, KHDRBS3, KNG1, KRT23, KRT40, L1CAM, LEFTY1, LMO3, LRIT2, LRMDA, LRRC19, LRRC2, LRRC36, LRRC43, LY6G6D, LY6G6F, MAB21L4, MAP7D2, MEP1A, MOGAT3, MPV17L, MT3, MUC12, MYEF2, MYH11, MYH7B, MYOM3, MYRIP, NAALADL2, NALF2, NINL, NKD1, NODAL, NOTUM, NPTX2, NR1I2, NRXN2, NRXN3, NXPE4, NXPH3, OGDHL, OGN, OIT3, OXGR1, PAH, PCDH19, PCDH20, PCLO, PCP4, PCP4L1, PCSK1N, PHACTR3, PHYHIPL, PIPOX, PKLR, PLA2G12B, PLCB4, PNLIPRP2, POU5F1B, PPP1R14C, PRAP1, PRKAA2, PTPRD, PTPRO, QPRT, R3HDML, RASL10B, RBFOX3, RBP1, RBP2, REEP1, RGN, RIIAD1, RIPPLY3, RNF182, RNLS, RPRM, RPS6KA6, RUBCNL, SATB2, SCN5A, SCNN1B, SERP2, SERPINA10, SERPINA6, SERPINA7, SGK2, SHISA9, SHROOM2, SHROOM4, SLC13A2, SLC13A3, SLC15A1, SLC19A3, SLC1A7, SLC22A11, SLC23A1, SLC26A2, SLC26A3, SLC30A2, SLC35D3, SLC38A3, SLC38A4, SLC39A2, SLC39A5, SLC3A1, SLC51B, SLC6A4, SLC8A2, SLC9A3, SMPX, SMTNL2, SPACA3, SPIN3, SPMIP5, SSUH2, ST6GAL2, SYN3, SYNE4, SYNM, TAC1, TBX10, TFCP2L1, TG, TH, THRB, TINAG, TMEM132C, TMEM150C, TMEM236, TMEM252, TMEM35A, TMEM63C, TNMD, TNNC2, TRIM54, TRPM6, TTPA, UGT2A3, UMODL1, VANGL2, VAV3, VSTM2L, WASF3, WIF1, WNT11, XPNPEP2, ZFP28, ZNF285, ZNF43, ZNF470, ZNF541, ZNF606, ZNF737, ZNF853

Column: mmc2.xlsx-G3_Positive-Names_of_the_transcripts_with_Gi3_0_02
Caption: Table S2
Genes (203): ABCA12, ACP3, ADGRF1, ADGRG6, AGAP2, AGR2, AGR3, AIM2, ALDH1L1, ALOX15B, ALOX5, ALOXE3, ALPG, AMH, ANO1, AQP3, AQP5, ARSJ, ARX, ASPHD2, ATOH1, B3GALT5, B3GNT6, BARX2, BST2, C2CD4A, C4BPB, CA8, CA9, CALB1, CATSPERB, CCL18, CCL4, CCL5, CD274, CD8A, CHRFAM7A, CHRNA7, CHST4, CHST5, CHST6, CIITA, CLDN18, CPS1, CREB3L1, CRIP1, CTSE, CTSW, CXCL10, CXCL11, CXCL13, CXCL17, CXCL8, CXCL9, DAPK1, DAPP1, DHRS9, DMBT1, DMBX1, DNAAF3, DNAH2, DUSP4, EMX1, EPHA4, FAM177B, FBXL16, FCGBP, FER1L6, FEZF1, FFAR2, FFAR4, FOXD1, FPR2, FSCN1, GABRP, GAD1, GBP5, GCNT3, GFI1, GJB5, GNLY, GP2, GRAMD1B, GRIN1, GZMA, GZMH, HABP2, HEPACAM2, HOXC6, HSPA4L, HYAL1, IDO1, IGF2BP3, IGFL2, IL1B, IL1R2, IL1RN, INSM1, ITGB7, ITLN1, KIAA1549L, KIR2DL4, KLK10, KLK11, KLK12, KLK7, KLRD1, KRT16, KRT6A, KRT6B, KRT7, KYNU, LAG3, LCK, LCN2, LILRA3, LRRC26, LRRC73, LYZ, MLPH, MMP1, MMP12, MT1E, MUC1, MUC17, MUC2, MUC4, MUC5B, MUC6, MUCL3, MYEOV, MYRF, NKG7, NOS2, NXF3, NXPH4, OAS2, OTX1, PAX9, PIGR, PLA2G2A, PLA2G3, PLA2G4A, PLAAT4, PLAC8, PLLP, PNMA2, PNPLA3, POU2AF1, PRDM8, PRKCG, PRSS1, PTGER2, RAB26, RAB27B, RAMP1, RARRES1, REG1A, REG1B, REG3A, REG4, SACK1A, SCEL, SDR16C5, SECTM1, SEMG1, SERPINA1, SERPINB2, SERPINB5, SERPINB7, SLC26A9, SLC28A3, SLC4A11, SLC4A4, SLC6A14, SLCO1B3, SPDEF, SPINK4, SPTSSB, SYTL1, TCN1, TFAP2A, TFF1, TFF2, TM4SF4, TMEM61, TNFRSF6B, TNFSF9, TNNT1, TRIM7, TRNP1, TRPV6, ULBP2, VNN1, VNN2, VSIG1, VSTM5, WNT7B, XKR9, ZBTB7C, ZIC2, ZIC5, ZNF683

Column: mmc2.xlsx-G4_Negative-Names_of_the_transcripts_with_Gi4_-0_02
Caption: Table S2
Genes (318): ACE2, ACSL6, ADAMDEC1, ADAMTS12, ADAMTS2, ADGRE1, ADGRE3, ADGRG7, ADTRP, AGT, AIM2, AOAH, AQP8, AQP9, AREG, ARID3A, BCL2A1, BICC1, BMP5, C11orf86, C4BPA, CA1, CA4, CALHM6, CASP1, CASP5, CCDC170, CCL11, CCL13, CCL18, CCL20, CCL22, CCN4, CCR1, CCR2, CCR3, CCR4, CCR5, CCR7, CCR8, CD163, CD177, CD180, CD1B, CD2, CD209, CD27, CD28, CD38, CD3D, CD3G, CD40LG, CD48, CD69, CD79A, CD80, CD84, CD96, CDHR1, CEACAM6, CEACAM7, CEL, CHI3L1, CIITA, CKMT2, CLC, CLCA1, CLCA4, CLEC10A, CLEC4E, CLEC7A, COL11A1, CPA3, CR1, CSF2, CSF2RA, CSF2RB, CSF3, CSF3R, CST1, CTLA4, CXCL1, CXCL10, CXCL11, CXCL13, CXCL14, CXCL2, CXCL3, CXCL5, CXCL6, CXCL8, CXCL9, CXCR1, CXCR2, CXCR6, CYBB, CYP24A1, CYP2B6, CYP4F2, CYSLTR1, DCANP1, DEFA6, DHRS9, DIO2, DMBT1, DNASE1L3, DOCK2, DPEP1, DUOX2, DUOXA2, EBI3, EGFL6, ENPP3, EREG, ERP27, F2RL2, FABP1, FBN2, FCAR, FCGR3B, FCRL2, FCRL5, FOXP3, FPR1, FPR2, FPR3, FYB1, GBP5, GLRA2, GLYATL1, GPR143, GPR15, GPR15LG, GPR174, GPR65, GPR84, GRAP2, GRIN2B, GRM8, GZMB, HAPLN1, HAVCR1, HCAR2, HCAR3, HDC, HGF, HHLA2, HLA-DQA1, HLA-DQA2, HUNK, ICOS, IDO1, IFNG, IGSF6, IKZF1, IL11, IL12RB1, IL13RA2, IL17A, IL1A, IL1B, IL21R, IL24, IL2RA, IL2RB, IL33R, IL6, IL7R, INHBA, IRF4, ITGA4, ITGA8, ITGAL, ITK, ITLN1, JCHAIN, KCNA3, KLHL6, KLRB1, KNG1, KRT20, KRT23, LAMC3, LAX1, LCP2, LILRA3, LILRA5, LILRB1, LILRB2, LILRB4, LRRC19, LY6G6D, LY9, MAP7D2, MEFV, MMP1, MMP10, MMP12, MMP3, MNDA, MOGAT2, MPEG1, MS4A1, MS4A12, MS4A2, NFATC2, NOS2, NOX1, NRG1, NUGGC, NXPE1, NXPE4, OIT3, OLFM4, OSM, P2RY10, P2RY13, PAH, PDCD1LG2, PDPN, PI3, PIGR, PIK3CG, PKLR, PLA2G12B, PLA2G2D, PLA2G7, PLEK, PLXNC1, PNPLA1, POU2AF1, POU5F1B, PPBP, PPP1R14C, PROK2, PTPN7, PTPRC, PTPRD, PTPRO, PYHIN1, RBP2, REG1A, REG1B, REG3A, RGS18, RHOH, RIPOR3, RPS6KA6, RUBCNL, S100A8, S100A9, SAA2, SALL1, SAMSN1, SASH3, SCARA5, SCIMP, SCML4, SCNN1B, SELE, SELL, SEMA6D, SERPINA6, SERPINA7, SFMBT2, SH2D1A, SIGLEC10, SIGLEC12, SIGLEC5, SIRPG, SLAMF1, SLAMF7, SLC13A2, SLC13A3, SLC19A3, SLC22A11, SLC26A2, SLC26A3, SLC30A2, SLC39A2, SLC3A1, SLC51B, SLC6A14, SLC6A4, SLC9A3, SPACA3, SRPX2, SYN3, TAGAP, TDO2, TFEC, TFPI2, TG, THEMIS, TIFAB, TIGIT, TLR8, TMEM200A, TMEM236, TMEM252, TNFRSF17, TNFRSF9, TNFSF11, TNIP3, TNMD, TPSAB1, TRPA1, TTPA, UBD, UGT2A3, VAV3, WDFY4, WNT2, WNT5A, WT1, XDH, ZG16, ZNF831

Column: mmc2.xlsx-G4_Positive-Names_of_the_transcripts_with_Gi4_0_01
Caption: Table S2
Genes (1057): AADAC, ABCA10, ABCA3, ABCA9, ABCC8, ABCG5, ABCG8, ABHD14A, ABLIM3, ABTB1, ACSBG1, ACTA2, ACTC1, ACTG2, ADAM11, ADAMTS13, ADAMTSL4, ADAMTSL5, ADGRB1, ADGRB2, ADGRB3, ADHFE1, ADIRF, ADM5, ADRA1D, ADRA2C, ADRB1, ADSS1, AGBL4, AGER, AGR3, AGTR1, AHNAK2, AIF1L, AK8, AKAP6, AKR1C1, ALDH1A1, ALDH1L1, ALDH3A1, ALOX12B, ALOXE3, ALPG, ALPP, AMDHD1, AMH, AMIGO2, AMY2B, ANG, ANGPTL1, ANKRD24, ANKS1B, ANO1, ANXA8, ANXA8L1, AOC3, AP3B2, APBB3, APC2, APLP1, APOB, APOD, AQP3, AQP5, AQP6, AQP7, ARC, ARHGAP10, ARHGDIG, ARHGEF25, ARHGEF26, ARHGEF37, ARHGEF4, ARL4D, ARMH1, ARX, ASIC3, ATCAY, ATOH8, ATP1A2, ATP1B2, ATP2A1, ATP2B2, ATP2B4, ATP6V1B1, ATP6V1G2, ATRNL1, B3GALT2, BAG2, BAIAP3, BCAM, BCHE, BCO2, BEAN1, BEGAIN, BEND5, BEX1, BEX3, BGLAP, BMPR1B, BOLA1, BSN, BTNL9, C12orf57, C16orf89, C19orf18, C1QTNF4, C1QTNF9B, C1orf21, C2CD4C, C2orf81, C3orf18, C3orf70, C5, C5orf46, C6orf52, C7, C8G, CA11, CA14, CA3, CA8, CACNA1B, CACNA1C, CACNA1H, CACNB2, CACNG4, CADM3, CADM4, CALB2, CAMK2A, CAMK2B, CAMK2N2, CAND2, CAP2, CAPRIN2, CAPS, CARNS1, CASKIN1, CASQ1, CASQ2, CASTOR1, CATSPER3, CAVIN3, CBX7, CBY2, CCBE1, CCDC107, CCDC136, CCDC148, CCDC17, CCDC181, CCDC40, CCDC78, CCDC9B, CCN5, CD109, CD164L2, CDH19, CDH2, CDHR3, CDK5R2, CDKN1C, CDO1, CDON, CEACAM19, CELF4, CELF5, CELF6, CEND1, CEP126, CFAP43, CFAP65, CFAP70, CFAP73, CFD, CFL2, CHADL, CHD5, CHRDL1, CHRFAM7A, CHRM1, CHRNA3, CHRNA7, CHRNB2, CHRNB4, CHST6, CIART, CIMAP1C, CIMAP1D, CIMAP3, CIMIP2C, CIRBP, CITED4, CLDN11, CLDN18, CLEC18B, CLGN, CLIP3, CLU, CLVS1, CMYA5, CNGA3, CNIH2, CNN1, CNR1, CNTFR, CNTN1, CNTN2, CNTNAP3, COL11A2, COL28A1, COL9A3, COLGALT2, COLQ, CORO2B, CORO6, CORT, CPEB1, CPLX1, CPLX2, CPS1, CPT1B, CPXM2, CRABP1, CRABP2, CRACR2B, CRAT, CREB3L1, CREG2, CRIP1, CRLF1, CROCC, CRTAC1, CRYAB, CRYBA2, CRYGS, CSAD, CSPG5, CSRP1, CTF1, CTXN1, CYP21A2, CYP2E1, CYP3A4, CYP4B1, DACT2, DACT3, DAND5, DAPK1, DBN1, DBP, DCHS2, DCST2, DENND6B, DEPP1, DES, DGKB, DIPK1B, DIPK1C, DIRAS3, DISP1, DLEC1, DLG2, DLK2, DLX1, DMGDH, DMKN, DMPK, DMRTC1B, DNAAF3, DNAH2, DNAI7, DNAJB5, DNAJC4, DNER, DNLZ, DOCK3, DOK7, DPP6, DPP7, DPY19L2, DPYSL2, DRC3, DRD4, DRP2, DTNA, DTX3, DUSP26, DUSP4, DYNC1I1, EBF4, ECRG4, EEF1A2, EFNA5, EGFL7, EGFL8, EID2B, ELFN2, EMX1, ENDOU, ENKD1, ENO2, ENO3, ENTPD2, ENTPD3, ENTPD8, ENTREP1, EPHA4, EPHB6, EPHX1, EPM2A, EPOR, ERN2, ETV5, EVA1C, EXD3, EXTL1, FAAP20, FABP4, FAIM2, FAM131C, FAM149A, FAM169A, FAM174B, FAM178B, FAM229B, FAM43B, FAM86B1, FAXC, FBXL16, FBXL2, FBXL22, FBXL8, FBXO24, FBXO27, FBXO32, FBXW4, FGF13, FGF19, FGFBP2, FGFR2, FHL3, FIBCD1, FLNA, FLNC, FLRT1, FMN2, FNDC5, FOXA1, FOXC1, FOXD1, FRAS1, FRMPD1, FSTL3, FXYD1, FXYD4, FXYD6, GABBR1, GAD1, GAL3ST1, GALNT13, GALNT9, GALR2, GAMT, GAP43, GAS1, GDF5, GJB5, GJC2, GKAP1, GLI4, GMPR, GNAO1, GNAZ, GNG3, GNRH1, GP2, GPER1, GPIHBP1, GPM6A, GPR135, GPR146, GPR158, GPRASP1, GPX3, GRB14, GRIK2, GRIK5, GRIN1, GRIN2A, GRP, GTF2A1L, GUCA1B, H2AC18, H2BC21, HABP2, HACD1, HAND2, HBA1, HCFC1R1, HCN2, HES4, HESX1, HID1, HIF3A, HIPK4, HLF, HOMER2, HOXA2, HOXA3, HOXA4, HOXA5, HOXA7, HOXB3, HOXB4, HOXB5, HOXB6, HOXB8, HOXC10, HOXC4, HOXC5, HOXC6, HOXC8, HOXC9, HOXD3, HOXD4, HPCA, HPX, HS3ST5, HSD17B13, HSD17B3, HSF4, HSPA2, HSPB1, HSPB6, HSPB7, HSPB8, HTR2B, HTR3A, HYI, IDUA, IGFALS, IGFN1, IGSF10, IGSF11, IGSF9B, IL11RA, IL17RD, INA, INAFM1, INHA, INSM1, IQCN, IRX3, ISL1, ISYNA1, ITGA10, ITGA7, ITGB1BP2, JAKMIP3, JPH2, JPH3, KANK2, KANK4, KATNAL2, KCNA6, KCNAB1, KCNH2, KCNH8, KCNIP2, KCNIP3, KCNIP4, KCNJ3, KCNK15, KCNK2, KCNK3, KCNK7, KCNMA1, KCNMB1, KCNMB2, KCNMB4, KCNN2, KCNQ4, KCTD1, KCTD15, KHDC1, KIF1A, KIF5A, KIRREL3, KIZ, KLF15, KLHL30, KLK1, KLK10, KLK11, KLK13, KLK3, KLK4, KNDC1, KREMEN2, KRT13, KRT16, KY, L1CAM, LCAT, LDB3, LDLRAD2, LEFTY2, LEMD1, LGI3, LIMCH1, LIME1, LIMS2, LMF1, LMO3, LMOD1, LONRF2, LRAT, LRRC24, LRRC26, LRRC39, LRRC4C, LRRC73, LRRC75B, LRRTM1, LSMEM2, LTBP4, LVRN, LY6H, LYG1, LYNX1, LYPD3, LYRM9, LZTS2, MAB21L1, MAB21L2, MAMDC2, MAMDC4, MAOB, MAP2, MAP3K6, MAP6, MAPK15, MAPK4, MAPK8IP2, MAPT, MAST1, MC1R, MCOLN3, MEGF6, MEIS2, METRN, METTL24, METTL27, MGARP, MGP, MIA, MIB2, MID2, MIPOL1, MLPH, MMP28, MOB2, MPL, MPP2, MPP3, MPPED2, MROH7, MS4A8, MSLN, MSRB2, MSTN, MSX2, MT1E, MT1X, MT3, MTCL1, MTSS2, MTURN, MTUS2, MUC6, MUCL3, MUSTN1, MYH11, MYH3, MYH7B, MYL9, MYO15A, MYO18A, MYOM1, MYRF, N4BP3, NACAD, NALCN, NAT14, NBEA, NCS1, NECAB1, NEFL, NEFM, NEXMIF, NFATC4, NGF, NGFR, NKAIN1, NKX3-1, NKX3-2, NLGN3, NME4, NMNAT3, NMU, NNAT, NOG, NOL3, NOL4, NOVA1, NOXA1, NPAS1, NPAS3, NPAS4, NPDC1, NPFF, NPIPB3, NPR3, NPTX1, NPTXR, NRG2, NRK, NRN1, NRN1L, NRTN, NRXN1, NSG2, NT5DC3, NT5M, NTN5, NTNG1, NTRK2, NTSR1, NUTM2F, NXF3, NXN, NXPH3, NXPH4, NYAP1, OBSL1, ODAD1, ODAD2, ODAM, OGN, OR51E2, OSR1, OSR2, P2RX6, P2RY11, PACSIN3, PALM3, PAQR6, PAX9, PBXIP1, PCDH10, PCDHB16, PCDHB8, PCDHB9, PCDHGA2, PCDHGA3, PCDHGA8, PCDHGB2, PCDHGC3, PCDHGC4, PCDHGC5, PCOLCE2, PCP2, PCP4, PCP4L1, PCSK4, PCYT1B, PDE5A, PDGFRL, PDIA2, PDLIM7, PDZD4, PDZRN3, PDZRN4, PEG10, PENK, PERM1, PGAM2, PGM5, PHF1, PHKG1, PHLDA3, PHLDB3, PHYHIP, PI16, PIANP, PIP5KL1, PIRT, PITPNM3, PIWIL1, PJVK, PKD1, PKDCC, PLA2G4A, PLA2G5, PLAAT3, PLAAT5, PLAC9, PLCD4, PLCH2, PLCXD3, PLEKHG4B, PLIN1, PLIN4, PLLP, PLN, PLP1, PLPPR1, PLPPR2, PLXNB3, PNCK, PNMA1, PNMA2, PNMT, PNPLA7, POLR2J2, POLR2J3, POMZP3, POPDC1, POPDC2, POU2AF2, POU2AF3, POU6F1, PPFIA4, PPM1N, PPP1R12B, PPP1R14A, PPP1R1A, PPP1R1C, PPP1R36, PPP1R9A, PPP2R2C, PRDM16, PRDM6, PRDM8, PRELP, PRG4, PRICKLE4, PRIMA1, PRKAA2, PRKCG, PRODH, PROM2, PRPH, PRRT1, PRRT4, PRSS27, PRUNE2, PRX, PSCA, PSD, PSD2, PSORS1C1, PTBP2, PTCHD1, PTGIS, PTH1R, PTMS, PTPRN, PTPRN2, PTPRU, PTPRZ1, PYGM, PYROXD2, RAB26, RAB3A, RAB6B, RAC3, RADIL, RAMP1, RAP1GAP, RASAL1, RASL11B, RBFOX3, RBM20, RBPMS, RBPMS2, RDH5, REC8, REEP2, REEP6, RGL3, RGS11, RGS6, RGS9, RHBDL1, RIC3, RIMBP2, RIMS4, RLBP1, RND2, RNF112, RNF207, ROBO3, ROGDI, RPL11, RPL9, RPRM, RTBDN, RTN2, RUNDC3A, RYR2, RYR3, S100A1, S100A13, S100A14, S100A16, S100A5, SAXO4, SBK1, SBSPON, SCD5, SCEL, SCG2, SCG3, SCGN, SCN11A, SCN2B, SCN3B, SCN7A, SCNN1D, SCX, SDC3, SDR16C5, SEC14L5, SELENOW, SEMA3E, SEMA6C, SERINC4, SERPINA3, SERPINB5, SEZ6L2, SFRP2, SFRP5, SFTPD, SGCA, SGSM1, SGSM2, SH2D6, SH3BGR, SHC2, SHF, SIX5, SKIDA1, SKOR1, SLAIN1, SLC10A4, SLC16A11, SLC17A7, SLC18A1, SLC23A3, SLC25A21, SLC25A27, SLC25A29, SLC26A9, SLC27A1, SLC2A4, SLC34A2, SLC34A3, SLC4A3, SLC5A12, SLC6A16, SLC7A2, SLC8A2, SLFNL1, SLIT1, SLITRK5, SLITRK6, SMPX, SMTN, SMYD1, SNAP25, SNAP91, SNCA, SNCG, SOBP, SORBS1, SORBS2, SORCS1, SOX10, SOX11, SOX13, SOX15, SOX2, SOX8, SP5, SPACA6, SPACA9, SPAG8, SPDEF, SPEG, SPMIP6, SPTB, SPTBN4, SPTSSB, SRCIN1, SRPK3, SRPX, SSBP2, SSTR1, ST3GAL3, ST6GALNAC2, STAC2, STK33, STKLD1, STRC, STUM, STX1A, STXBP1, SUSD4, SVIL, SVOP, SYCE1L, SYN2, SYNC, SYNGR1, SYNGR3, SYNGR4, SYNM, SYNPO2, SYP, SYPL2, SYT1, SYT17, SYT5, SYT8, SYTL1, TACR1, TACR2, TACSTD2, TAGLN, TAGLN3, TAS1R1, TBC1D3B, TBC1D3C, TBC1D8, TBX1, TCAP, TCEAL2, TCEAL5, TCF15, TCF7L1, TCP10L, TEKT3, TENM1, TENT5B, TESC, TF, TFAP2A, TFF2, TGFB1I1, TGFBR3, THAP3, THBS3, THBS4, THRSP, THSD7B, TLCD3B, TLE6, TLR5, TLX2, TM4SF4, TMEM132B, TMEM151A, TMEM151B, TMEM178A, TMEM240, TMEM25, TMEM35A, TMEM59L, TMEM86B, TMEM88, TMEM91, TMIE, TMOD1, TMPRSS5, TNNC1, TNNI3K, TNNT1, TNNT2, TNS1, TNXB, TPM2, TPO, TPPP, TPPP3, TRIM45, TRIM67, TRIM7, TRNP1, TRPM5, TRPV6, TTYH1, TUBB2A, TUBB2B, TUBG2, TXNIP, UBQLNL, UCHL1, UCN, UCN3, UGT1A9, UPK1A, UPK3B, UPK3BL1, UST, VAT1, VAX2, VEGFD, VGF, VIP, VIT, VPS37D, VSIG10L, VTCN1, VWA5B2, VXN, WASF1, WFIKKN1, WFIKKN2, WFS1, WHRN, WNT16, WNT6, WNT9A, WSCD2, YJEFN3, YPEL1, YPEL3, ZBTB16, ZBTB7C, ZCWPW1, ZDHHC11, ZFHX4, ZFP2, ZFPM1, ZMAT1, ZMYND10, ZMYND12, ZNF10, ZNF114, ZNF404, ZNF425, ZNF540, ZNF579, ZNHIT2

Column: mmc2.xlsx-G5_Negative-Names_of_the_transcripts_with_Gi5_-0_02
Caption: Table S2
Genes (71): ABHD12B, ADGRG7, ANPEP, APOC1, C11orf86, CALB2, CASQ2, CCL18, CCL8, CCN5, CDA, CKMT2, CLMB, CNN1, CNTFR, COX7A1, CREB3L3, CXCL10, CXCL11, CYP4F2, DES, DPT, EREG, FABP3, FBXO2, FUOM, FXYD1, GNLY, GPD1, GPM6A, GZMB, HAND2, HPGD, IFIT1, IL32, ISG15, LY6E, MARCO, MESP1, MT1G, MT1H, MTTP, MYL9, NAALADL1, PARVB, PCOLCE2, PENK, PIPOX, PKLR, PLA2G12B, PLAAT2, PLAAT4, PNLIPRP2, PPP1R1A, PRAP1, PROCR, RBP2, RHOD, RHOF, SAA1, SFRP2, SLC26A3, SLC51B, SLC6A4, TM6SF2, TMEM82, TNFSF12-TNFSF13, TUBAL3, UBD, UCHL1, VAMP5

Column: mmc2.xlsx-G5_Positive-Names_of_the_transcripts_with_Gi5_0_02
Caption: Table S2
Genes (199): ABCA4, ADGRL3, ALDH1L1, AMY2B, ANO7, AQP3, ARFGEF3, ATOH1, B3GNT6, B4GALNT2, BCAS1, BEST2, CA8, CACNA1D, CACNA2D2, CADPS, CAPN6, CAPN9, CARMIL3, CATSPERB, CBFA2T3, CCDC60, CCL24, CCN6, CDKL5, CELSR1, CELSR3, CEMIP, CFAP44, CGNL1, CLCA1, CLDN2, COL27A1, COL4A4, COL4A5, COL4A6, COL9A1, COL9A2, CRACR2A, DACH1, DEFA5, DEFA6, DLEC1, DLX6, DMRTA2, DNAH1, DNAH2, DRP2, DSC3, DSG4, DUOX1, DUOX2, ELAPOR1, ENTREP2, EPHA4, EVX1, FAM167A, FAM177B, FAM221B, FCGBP, FER1L6, FREM2, FRZB, GABRB2, GABRP, GAL3ST2, GALNT8, GPR20, GPRIN3, GRIP2, GRM4, HEPACAM2, HOXA6, HPN, IGFALS, IRX3, ISL1, ITGA8, ITLN1, ITPR2, KCNA6, KCNH8, KCNV1, KIF19, KLHL32, KLK11, KLK12, KLK3, KRTAP5-1, KSR2, L1TD1, LEFTY1, LGR5, LRP4, LRRC26, LRRIQ4, MACF1, MAST4, MB, MLPH, MROH7, MTUS2, MUC2, MUC4, MUC5B, MYRIP, NBPF10, NEB, NEURL1, NOTUM, NPW, NTRK2, NWD1, NXPE1, NXPE2, NXPE4, OLFM4, PAX5, PAX9, PCDH20, PCLO, PCSK1, PKP1, PLA2G4D, PLCB4, PLPPR1, PMFBP1, POMK, PPP1R9A, PROX1, PRUNE2, PTGER2, PTPN13, RAB26, RALGAPA2, RAP1GAP, RASAL1, RASD1, RASD2, RASEF, RBFOX1, REG1A, REG1B, REG3A, REG4, REP15, RETNLB, RGL3, RHBDL3, ROBO2, SALL4, SBSPON, SCN8A, SDK2, SEC31B, SERINC4, SI, SIDT1, SLAIN1, SLC18A1, SLC25A27, SLC26A9, SLC28A3, SLC4A8, SLC6A14, SLC6A7, SLITRK6, SMAD9, SOX1, SP8, SPACA4, SPDEF, SPINK4, SPTSSB, ST6GALNAC1, STRC, SYTL5, TAS2R38, TCN1, TDRD5, TFF1, TG, TNFRSF11B, TNNT2, TOX, TPSG1, TRIM58, TRPA1, TTLL3, VANGL2, VSIG1, VSIG2, VSIG8, VWA2, WDR72, WFDC2, WNK4, ZBTB7C, ZNF750

Column: mmc10.xlsx-G1_Negative-Names_of_the_transcripts_with_Gi1_-0_02
Caption: Table S10
Genes (232): ABCA3, ABCA8, ABCC6, ACOXL, ACSL5, ADAMTS8, ADGRD1, ADGRF5, ADH1B, AGER, AGR3, AGTR2, ALDH3B1, ALOX15B, ALPP, AMY1A, ANKRD1, APOH, AQP4, AQP5, AQP7, ARSL, ATOH8, ATP13A4, ATP1A2, AZGP1, BMP5, C16orf89, C1QTNF7, C4BPA, C4BPB, C6, C7, C8B, C9orf152, CA4, CACNA1D, CACNA2D2, CAPN8, CAPN9, CCL14, CD300LG, CDKL2, CEACAM6, CFAP221, CFAP65, CFAP90, CFTR, CHIA, CHRDL1, CIMAP3, CIMIP1, CLDN18, CLDN2, CLEC3B, CLIC5, CNTN6, COL4A3, COL4A4, CPAMD8, CPB2, CRTAC1, CRYM, CTSE, CYP4B1, DCDC2, DES, DLC1, DMBT1, DNALI1, DPP4, ECRG4, ELFN2, ENTREP1, ERBB4, ESYT3, F11, FAM107A, FAM216B, FAM81B, FBP1, FCN3, FGA, FGG, FMO5, FOLR1, FOXA2, FOXJ1, FXYD1, GDF10, GGTLC1, GJB1, GKN2, GNA14, GOLT1A, GPA33, GPD1, GPIHBP1, GPM6A, GPR39, GRIA1, HABP2, HBA1, HBB, HGD, HHIP, HNF1B, HOPX, HPGD, HPN, HSD17B6, IHH, INMT, ITGA8, IYD, KCNK3, KHDRBS2, KIF12, KLHDC7A, KNDC1, KRT7, LMO3, LONRF3, LPL, LRP2, LRRC31, LRRC36, LRRK2, LRRN4, MAMDC2, MAP1LC3C, MARCO, MCEMP1, MIA2, MLPH, MRC1, MS4A15, MS4A8, MSLN, MUC1, MUC21, MUC5B, MUCL3, MYBPHL, NAPSA, NDNF, NKX2-1, NME5, NOSTRIN, NR0B2, OGN, ORM1, ORM2, PCDHA12, PDK4, PEBP4, PGC, PGM5, PIGR, PLA2G10, PLA2G12B, PLA2G1B, PNMA2, PPP1R1B, PRG4, PRR15L, RASGRF1, RETN, RGL3, RGN, RORC, ROS1, RP1, RSPO2, SCARA5, SCGB1A1, SCGB3A1, SCGB3A2, SCN1A, SCN7A, SCTR, SCUBE1, SELENBP1, SERPIND1, SFTA2, SFTPA1, SFTPA2, SFTPB, SFTPC, SFTPD, SGCA, SHE, SHISA3, SLC1A7, SLC22A3, SLC26A9, SLC34A2, SLC44A4, SLC46A2, SLC4A4, SNTN, SORBS2, SPDEF, SPINK1, SSTR1, STEAP4, STK32A, SUSD2, TCF21, TDRD10, TEKT1, TESC, TM4SF4, TMC5, TMEM100, TMEM125, TMPRSS2, TNNC1, TNXB, TOX3, TSPAN8, UBXN10, VEGFD, VEPH1, VSIG2, VSTM2L, VWA3B, WIF1, XAGE1B, ZBTB16, ZMYND10, ZNF385B
